Paper: PMC10104878 (part 82 of 99)
Source: Rummagene, which extracts columns of genes from supplementary tables. Genes are given as human symbols even where the study used another organism, and not in the table's order.

Column: 41419_2023_5788_MOESM3_ESM.txt--Unnamed_760
Caption: on five independent GBM expression datasets for all the human TFs [33] (Supplementary Table **S2**)  Supplementary Table S2
Genes (89): DNASE1L1 FAM178B MUC6 PKNOX2 ATP8A1 HSF4 AGBL1 CDK13 PTGER1 SLC22A7 FAM90A1 ECEL1 EFS SCGB3A1 GCNT3 TMEM88 KCNN1 POLR3A PDX1 TBC1D2B ZC3H7B KIAA0408 POU6F2 RNF207 ARL6IP1 AQP3 CNPY4 MTHFD2L ADCY1 CRNKL1 NR1I2 CMA1 HOMER3 CAMK4 CD300C PLSCR2 FAM47B PARVB STAR HADHA CTNND2 TAS1R1 C11orf21 ME1 SEMA3D ANXA4 DGKB SLC1A6 PTCHD1 EXO1 PCDHB1 SLC9A3 FSCN3 COL19A1 IL25 SLURP1 SIX1 PDGFB GALNT4 PPP1R14D FSTL4 STAP1 TSSK3 CD1C ZZEF1 MYT1 FOXE3 PATJ PCMTD2 GEMIN4 ADGRL3 LZTS1 ALPG SPATA32 IDI2 TCAP PRSS1 USP49 B3GALNT1 RTBDN PGLYRP4 MECOM TPD52L3 ATP12A SLC12A6 MTHFR SIRPD CEACAM3 SLC1A1

Column: 41419_2023_5788_MOESM3_ESM.txt--Unnamed_761
Caption: on five independent GBM expression datasets for all the human TFs [33] (Supplementary Table **S2**)  Supplementary Table S2
Genes (86): RCN1 RNF114 GPR52 TUT1 ABCC9 CDYL2 FBXO31 ABCC3 CRB3 ATP1A1 BCAS4 UCHL5 RGS14 HPX ITGB3 GRPR STMN1 CDH7 PTGER3 OR1C1 H3C12 CD5 C22orf31 CYP4A11 GART DOCK6 CCDC120 VPREB3 ACVR1B GM2A KCNQ3 F12 IQCF3 CCP110 NOLC1 MR1 GRM1 NBN TSSK3 MAB21L4 FGF6 EPB41L2 PLA2G2D TEX28 TFDP3 RPS6KA4 CLK2 SCTR LYPD6B NTRK1 PTGIR COL4A3 SMR3B MYO7A DUSP9 MS4A1 CHERP NCR3 RTP3 CD22 PVR NRAP FBN1 CD19 CDHR5 HACL2 PDLIM5 KLK12 PCDHGC5 SYBU P2RX6 ABCC2 PRSS8 SLC9A7 ZBTB1 ALDH1A2 MYL7 KSR1 PPEF1 PAX8 PLCG1 TMEM139 FAM170B NCR2 CCDC88C AKR1E2

Column: 41419_2023_5788_MOESM3_ESM.txt--Unnamed_762
Caption: on five independent GBM expression datasets for all the human TFs [33] (Supplementary Table **S2**)  Supplementary Table S2
Genes (85): PLAAT1 SOCS3 FUT3 IGL SHLD2 BFSP2 F12 ZC3H7B TRIM44 TIAM1 ATP2A3 USH1G ZNF688 TPSAB1 KLHL31 ZFYVE9 ACTL7A DLGAP1 MAK16 MUSK SAMD10 ICAM3 MYL11 PRM3 RPS28 COBLL1 NPVF TRADD FGF8 FYN ARHGAP15 SPN MYLK3 KRT73 SLIT3 PNMA8A ADGRD2 ARHGAP23 HFE CCDC85B GCKR HCRTR2 CNGA1 GDF11 CCDC40 TFAP2D TOP2B LRFN2 RAB35 TRIM29 UST GPR50 AGXT2 TMPRSS4 CDKL2 PPP1R14D PTGER3 EFNB3 CD93 ADRA2C ESR2 SYNGR1 CLEC4C GP2 VWA5B2 SLC22A8 PCSK2 RECQL5 SPATA16 SYP HSPA6 KIR2DL4 SAGE1 UCP3 OR12D3 ACTA2 CTRL MAGEC3 KLHL14 CHD1L NCR1 RASSF7 CR1L ATP6V1D PLCB2

Column: 41419_2023_5788_MOESM3_ESM.txt--Unnamed_763
Caption: on five independent GBM expression datasets for all the human TFs [33] (Supplementary Table **S2**)  Supplementary Table S2
Genes (94): COX11 R3HDML CAPN13 HTR3C CBFA2T2 PMEL NLGN2 UNC93A CELA3B PRELP PPIL2 PDE1B IL17A WAPL EXOC3L2 ADAM20 GNG13 EFR3A KCNG1 CD8B GABRP LTB4R ZFYVE28 CD5L FTSJ1 RBP5 ZNF384 RAPGEF4 ARHGAP1 DSCC1 PEA15 IL1A ATP2B3 PBOV1 ADAM29 CASQ1 ECEL1 FOXN1 ADGRG4 SMAD9 IL2RA ARHGEF1 RPL22 KRTAP4-6 KLK4 THRAP3 FOXD3 SETD2 MLLT10 MRTFA P2RX6 BLTP1 QPCTL SAP130 TMX4 SLC22A14 CCDC198 KLHL22 P2RX1 SLC30A3 PDLIM7 BAZ1B WFDC9 FOXL1 TNNT1 EIF4ENIF1 NCAPH2 INTS3 DAB2IP ULBP1 RAPGEF5 TLR6 HNRNPL CCDC68 CRCT1 CITED2 C19orf47 CD300LB ADRA1A MVK PPP1R2C ADAM17 IRF4 GFER LOXL3 FRMPD1 KCNS2 GK2 CASP5 CHMP1B CCDC71 PAPPA2 PADI1 SERPINH1

Column: 41419_2023_5788_MOESM3_ESM.txt--Unnamed_764
Caption: on five independent GBM expression datasets for all the human TFs [33] (Supplementary Table **S2**)  Supplementary Table S2
Genes (91): ADCY2 PRSS36 SLC7A10 SPATA32 NT5C1B HNRNPA3 COMT COL11A2 HADHA SIGLEC7 MTUS2 CRCT1 FKBP11 LHX6 CRYBB1 DGKE WDR46 QSOX2 DUOXA1 MAP3K10 TAS2R1 TNFRSF10C SCEL USH1C SMPDL3B HRC SIGLEC8 TMEM183A NPC1L1 DNAH1 RNF144A MXD1 ARID4B SAMD10 HAP1 PRPS1L1 AAK1 ZNF24 OPTC TBX2 TCF3 WDR87 FZD8 MOGAT2 RTEL1 CD6 MMP7 ILRUN PSORS1C1 TBX6 FAM199X MUC3A IL23A KIF3A RHOD HNF4A ASB16 BMP8A IL1B FOLR2 SEMA4F IFNA2 DNM2 ATP6V1G3 RIPK1 SCP2 GTPBP8 PPP1R3A OR2S2 OCA2 KISS1 SLC5A5 ATXN2L SCN8A PICK1 RALGAPA1 RERE RP1L1 HSPB6 CDK17 B3GNT7 TP73 PTH2 ARHGAP23 OGFOD2 GRK2 LOXL4 MRTFA SCTR GRIN2B KRTAP2-1

Column: 41419_2023_5788_MOESM3_ESM.txt--Unnamed_765
Caption: on five independent GBM expression datasets for all the human TFs [33] (Supplementary Table **S2**)  Supplementary Table S2
Genes (88): U2SURP SLA2 ICA1 PIK3R5 SMCR8 SLC66A3 SNAI1 MRFAP1L1 ATP4B HDAC7 KLK4 TCL1A MYBPC2 HLA-DOA RARG SYT2 SPATA16 CST5 SAMD4A ATP5PB SPINK1 PAX4 TBR1 ZFAT LGALS8 LMTK2 DYSF BARX2 PRDM15 MAP2K5 CHIA FANCG KLHL40 SPATA6L ZSWIM8 TMEM14B SLC6A2 KLK1 KCNK13 NCAM1 ODAD1 ADD2 ARHGAP6 PGGT1B FKBP8 ADAM9 ACAA2 OR52A1 PSORS1C2 CHRNA2 SIRT3 PPCS ADAMTSL1 TNFRSF25 APOL5 ASTE1 ACTN3 GIPC3 SMCHD1 MYH11 PHYHIP CSMD2 NOVA2 MAP3K9 CARMIL3 PLA2G2D SLC26A1 POLE TRPM1 HRG PRDM1 SYCP1 OPRK1 MAZ FAM153A DGCR6L VAMP1 CER1 SH3PXD2A NAA50 SLC24A2 PAIP1 LEPR GREB1 SEMA4G PROC CLCN7 EPB41L4A

Column: 41419_2023_5788_MOESM3_ESM.txt--Unnamed_766
Caption: on five independent GBM expression datasets for all the human TFs [33] (Supplementary Table **S2**)  Supplementary Table S2
Genes (84): TRPM1 UCN3 KIF1C SYT7 CR1 C2CD4C UTS2 TRIM27 LYRM2 TXNRD2 GPR173 SLC6A4 CLEC5A CAMK4 SIK2 ACRBP SERPINA9 SLC34A3 ALDOB NEUROD4 PRDM11 ADAMTS15 EPOR GCKR CD164 KRT73 RILP CHRM2 ASPHD1 POU3F1 SEMA4G CD99 LRIT1 SPTB DHRS12 C1orf21 OPRK1 CEACAM21 ZFYVE9 TAOK2 MATK RB1CC1 CLDN11 RHOH KLK13 LIMS1 PSG4 HTR4 CELA3A OPRM1 ESR1 TM2D1 NECTIN4 PDGFB CER1 HNF1B RBMXL2 MYBPC3 MAP7D1 MRPS31 KLHL11 ACP4 MAGEB4 C4orf17 MAU2 ENSA SPTBN5 OPA1 PRSS50 NPTXR CAMTA1 TRPM3 DUSP21 TCF20 SPRR2B PSENEN KRT5 PCSK6 IGSF9B PAWR COL4A2 TRAPPC9 GSK3A TADA1

Column: 41419_2023_5788_MOESM3_ESM.txt--Unnamed_767
Caption: on five independent GBM expression datasets for all the human TFs [33] (Supplementary Table **S2**)  Supplementary Table S2
Genes (87): PREPL KRT9 HES2 GPSM3 SFRP1 GIT1 CYP2B6 GFI1B CHD9 TNFRSF14 ALOXE3 GOLPH3 NCALD DPYSL4 ANXA9 ADAM29 HRG DHX34 ZSCAN31 RUNX1 CYP1A2 HNF1A ADGRF1 KCNIP2 PLEKHG6 MTAP MPPED1 COL1A1 HPCA HTR1B SLC6A13 COX15 NFATC1 CACNA1G PRDM11 GNL3L OR1D2 PSG5 RBBP8NL MPP2 GPC2 LTBR TTC22 SLC22A14 TAAR8 CD1A CLDN12 LCOR C1orf210 PDE3A ELMO1 MYL1 TSPAN4 APOM ATF6B NECTIN1 MPPE1 TF EPM2A MYH14 TP53I11 ABAT ASB12 SPMAP2 CHRNB2 SC5D TMEM123 TAL1 CACFD1 SBF1 ARL5A MED17 NR2F6 SLC22A6 SPAG6 LSG1 PYGO1 TMCO2 PRDM14 ADAMTS18 ODAM HAS1 CTLA4 CDH7 TMPRSS11D RETNLB PADI1

Column: 41419_2023_5788_MOESM3_ESM.txt--Unnamed_768
Caption: on five independent GBM expression datasets for all the human TFs [33] (Supplementary Table **S2**)  Supplementary Table S2
Genes (90): NEU3 SLC6A2 LYPD4 RCVRN ASB8 HNRNPH3 RUSC2 LUM SGSH CDC42EP4 SYNM LPAR3 PTPN21 CRYBA2 FBXO21 OR3A1 BMP15 DIAPH1 ICOSLG KRT13 TPSAB1 NDUFA2 H6PD TMEM63A SLC12A3 KIF25 SPAM1 TSR3 RSPH6A RTP3 BARHL1 TIAL1 YY2 SF3B2 OTC SIT1 ACVR2B CACNG5 NCR2 LARGE2 CDX4 CAPZB YTHDF2 SERPINA9 NTSR1 SMPD1 GNAS DENND2A KCNQ3 PATZ1 FLT4 MAGEA11 RRAGD MYOF HDAC6 HTR1D ZNF609 IQGAP1 HBQ1 PRKG1 LRPPRC IQCC ZNF646 WNT8B IGL CCDC134 LDB3 PHLPP1 RAB3D CACNG8 DLK2 DCST1 PRDM5 WDR87 TXNDC2 COX4I2 GDF11 NECAB2 N4BP1 MYH4 KCNG3 KLF17 SLC22A8 IGFN1 GTSF1L MRC2 CACNA1A GPC1 DNAAF1 ADAMTS7

Column: 41419_2023_5788_MOESM3_ESM.txt--Unnamed_769
Caption: on five independent GBM expression datasets for all the human TFs [33] (Supplementary Table **S2**)  Supplementary Table S2
Genes (84): PLLP IMPG2 FLYWCH1 N4BP2L1 CHN2 ADAM29 TNS4 PRKAA2 MANBA NCR1 ZNF771 MYL7 OCRL ADGRG1 A2M CYP2E1 IGL LHX3 PEX16 ZNF785 KIRREL1 RHOT2 PHAF1 KCNQ1 CASP10 NRP2 ARHGAP19 ADPRH PHLPP1 BPIFA3 KIAA0319 SPDEF RTF1 TEDDM1 U2SURP RBP5 KLK4 MTMR10 KCNQ4 HIPK4 BMPR1B GPATCH2 COL6A1 GLA ICOSLG SLC18A1 HCRT TP53TG5 MLLT10 QKI PRDM9 HTR1B TP53BP2 PSG6 KRTAP8-1 REG1A SH2B1 SH3RF2 CCDC47 RXRB NGF NAPSA MTCL3 ZIC4 KRT74 VIL1 TAOK2 SERPINB3 ZFPL1 TACSTD2 OR7C1 CHRNA10 OTC LAD1 BRD7 BMP8A NYX MYH7 EIF4ENIF1 TMEM254 POM121L2 RAPGEF3 HLA-DRB4 AMPD1

Column: 41419_2023_5788_MOESM3_ESM.txt--Unnamed_770
Caption: on five independent GBM expression datasets for all the human TFs [33] (Supplementary Table **S2**)  Supplementary Table S2
Genes (90): SDHB MYL11 CCDC92 ZBTB35 MOGAT2 ADGRF1 SLC2A4 ESR1 NEURL1 PRG3 NKX3-1 MMP1 OTX1 ZNRF4 TTC22 HRG CELF3 OR10J1 OXCT2 SPRR2G FIZ1 CCL22 MIA3 HLA-DOA CD40LG DIO1 NME9 CD79A TOMM70 SHBG ANO9 KIR2DL2 CMKLR1 KRTAP4-2 HIGD2A NCR2 ZNF669 PROK1 ACVRL1 TCF7L2 ZNF550 PSG9 ZCWPW1 SPIB KRT17 DOCK9 GRIP1 RAB26 FOXN4 DDX50 INSL5 MYO9B ZNF362 USP24 MYL2 NRP1 SIGLEC7 HTR3C TOM1 GMPS CYP2A6 MPPED1 OBP2A SYDE1 MVD USP22 LRRC3 SERPINB4 MYO7B AFF2 KCNK16 BLOC1S2 PCNP SCRIB CLDN19 RREB1 SUN1 CYP4A22 CCL5 CRYBA1 HAS2 BPI DDC PCDHA10 LCE2B WDR55 KATNAL2 GAB4 HTR4 NLRP12

Column: 41419_2023_5788_MOESM3_ESM.txt--Unnamed_771
Caption: on five independent GBM expression datasets for all the human TFs [33] (Supplementary Table **S2**)  Supplementary Table S2
Genes (87): AMPD3 CALD1 RGS8 HES2 CACNG1 TAF8 MYO7B CIITA SRD5A2 TRIM10 KAT6B ST3GAL4 USP22 PLG CRCT1 MVK SREBF1 SLC13A4 FGA AOC3 MTDH ZNF335 DCDC2B TMEM95 PRKACG TSSK6 MX2 IVD TRAPPC9 MYO15A CDK5RAP1 NMT1 RAD51B TNP2 CNIH3 WBP11 PRPF31 SEMA3B YIPF6 NCKIPSD PRB3 TNN NMRK2 RGS7 OCLN IFNA17 LGALS14 LSM14B PABIR3 PRDM2 PRDM15 DKKL1 MCHR2 SPAG6 TRPM1 AGFG2 ICA1 CD40LG BMP7 POU2F3 CLDN14 KRT85 HTR6 OVGP1 MYLK3 COL11A2 GRB2 NRIP2 KLK4 SPINK2 ACVR2A DLX4 PER2 CNGB3 KCNJ9 DNAJB12 SH3BP4 ELANE CHRM5 LMOD1 TBX18 HOXA11 ST13 SV2A PIWIL2 TRIM46 CSNK1A1

Column: 41419_2023_5788_MOESM3_ESM.txt--Unnamed_772
Caption: on five independent GBM expression datasets for all the human TFs [33] (Supplementary Table **S2**)  Supplementary Table S2
Genes (86): CASQ2 KIR2DL5A CPO MICU2 PRB1 SGCD DNAJC5B HES2 PAPOLB SRGAP3 ESRRA C6orf15 MEF2D CAVIN3 CLIP3 SACK1E PCDHA10 TRA MED20 BMP4 LTC4S TRAF3IP2 HMX1 TCF3 TRAK1 JMJD1C TRIO COL11A2 IMPACT MREG TRIM46 KIF25 CD40LG OR10J1 ZBTB44 GFRA4 ZNF717 IL36G CST8 LUC7L2 SEMA7A DBF4B TRPV6 CFAP74 SMYD1 GP6 P2RY2 SLC28A3 DNASE1L2 MYOD1 TINAG GPR15LG FYN DAPL1 OR4D2 GZMB GUCA1C ISG20L2 KLHL35 GSTK1 HPS4 BPI HLA-DOB LDLR VEGFC PNMA3 SPHK1 KLK4 DOK6 DLGAP1 KRTAP5-8 TRIM3 NUP214 HTR7 HIC2 ZNF688 SPINK4 PITX1 TMEM94 CD22 ADRA2B CYP21A2 NCF4 ZNF143 JRK RAB7A

Column: 41419_2023_5788_MOESM3_ESM.txt--Unnamed_773
Caption: on five independent GBM expression datasets for all the human TFs [33] (Supplementary Table **S2**)  Supplementary Table S2
Genes (88): GNAT3 PARD6B LRRN2 IPO4 LMTK1 SMPDL3B PRELID3B ABCD1 ANGEL2 SHANK2 GFRA2 IVD TNFSF18 KRT38 CCNO OR8B8 TCF3 GDF11 TPSG1 NCOA3 CACNG4 IQGAP2 TAL1 PMEPA1 KLK4 PRKCE SSTR3 PLAAT2 MYOZ1 LMNTD1 PAWR NOS1AP MEPE FOXD1 PIK3R1 SLC48A1 HPN FAM3D MAST1 SPINK5 P2RY4 GALNT8 RSPH6A GAD1 ACTA2 AGER KCNH1 GLS E2F2 PDS5A CEACAM19 SLC22A16 KLHL11 TANC2 SCRIB CXCR5 HYAL1 NEK10 CD5 SERPINB13 KRT31 KRT4 GP6 PLEC RNASE7 PCLO MED24 RGP1 SLC38A7 ECE2 EPHB4 SCAMP1 BCL10 MIXL1 ARHGAP44 CBLL2 NFKB1 NFKB2 TTLL3 KPLCE CEACAM5 KDM6B MTO1 MCF2 MXD1 LCE2B MR1 TACR1

Column: 41419_2023_5788_MOESM3_ESM.txt--Unnamed_774
Caption: on five independent GBM expression datasets for all the human TFs [33] (Supplementary Table **S2**)  Supplementary Table S2
Genes (79): CIB4 UBXN2B CBY2 KPLCE ADAMTSL2 DESI2 HS3ST2 AP1M2 SLC5A2 FGF17 NR6A1 CR1 ARMCX3 C6 SPINT1 SEH1L TNIK IFNGR2 LILRA5 ANO9 RHOQ MAP4K2 CRTC1 SPINK1 DPYSL4 DPT PATZ1 GPR176 PRL CD79A HLA-DOA SPATA16 CYP3A43 LRRC3 SH3GLB1 TACR1 CDK13 DVL3 CBFA2T2 TUT4 TTLL12 ABCB6 PDIA2 YWHAQ PLA2G3 CDH7 GLRA3 C10orf53 AKT3 CCDC13 TM6SF2 IL18RAP GOLGA1 TSSK2 KLHL29 PLD2 MYPN BMP1 GYPB MEAK7 LMTK1 PLPPR2 AJAP1 RARA GLYATL1 OR1G1 ERBB2 LYZL4 OTOR CPLANE2 C2CD4B SYNJ2 SNX7 MBD4 LDLR POU2AF2 PDE7B KRT75 EPN3

Column: 41419_2023_5788_MOESM3_ESM.txt--Unnamed_775
Caption: on five independent GBM expression datasets for all the human TFs [33] (Supplementary Table **S2**)  Supplementary Table S2
Genes (82): ACTR1B AGXT2 CDC42 KANK1 ANKLE2 DLGAP1 MAPRE3 NR1I2 CASP5 ABO GSG1 TAL2 SCRT1 ALLC P4HA2 SPP2 SGCD ATP2C2 RCOR1 DRD2 CHRNA4 PRLR ALDH3B2 ATP6V0E1 SLC26A11 RGSL1 NR6A1 FBXO11 H1-7 OR1A1 NOX5 PLAAT2 NCOR2 HIF1AN ADAD1 IRAK2 GPRC6A B4GALNT3 H2BC11 MAU2 CACNA1S SLC23A1 ERICH6 KCNE2 WNT6 NAMPT CCKAR TRIM55 CNOT2 MARF1 RNF181 GPR35 CNNM1 RMND5B FASN NMRK2 KRT1 TIGAR TFAP2A RPGRIP1 PCDHGC4 METTL9 FZD9 KIFC3 ADRB3 RGR IGF1 SPMIP2 GUCA1B LAMB4 CBLC RDH8 SLC5A2 COL11A2 FOXA2 PSG3 PAX5 XIRP1 KRT31 FERD3L ECPAS ADCY6

Column: 41419_2023_5788_MOESM3_ESM.txt--Unnamed_776
Caption: on five independent GBM expression datasets for all the human TFs [33] (Supplementary Table **S2**)  Supplementary Table S2
Genes (87): ALLC IRS4 FANCI SOCS1 CHD9 GSK3A IL1RAPL1 SEMA3F SOAT2 PGK2 LLGL2 FGF19 GIT1 DRD3 PLOD3 KMT2A CYP3A43 REG4 PAX8 PGLYRP4 TAS2R14 ADNP SNPH GLTPD2 ZNF385C SEC22B HTR2A ITPRID1 KCND3 SPRR1A RPL18 PAX9 CD6 UCP1 ADAM15 OR10H1 LCE2B SYT8 FSCN3 TP53AIP1 CCAR2 NFKBIE ATF6B ZSWIM3 ST14 NCR1 SLC6A13 CYP2A6 DCLK2 POU2AF2 TSPAN32 CMPK1 LIPG TRIM10 PDCD6IP HTR6 PRDM14 TMEM87A IL10RB SLC6A2 RNF17 GAS2L2 DNAJC10 RHBDD3 NUDT7 PTPRCAP GGTLC1 RDH14 PYY MAB21L2 FGF3 RAPGEF4 ICA1 ABCC6 RNF212 SMTNL2 STK11 ADAD1 LEP TMED8 RAPGEFL1 CERS6 SPHK1 KCNK3 TERT KCNJ10 AGFG2

Column: 41419_2023_5788_MOESM3_ESM.txt--Unnamed_777
Caption: on five independent GBM expression datasets for all the human TFs [33] (Supplementary Table **S2**)  Supplementary Table S2
Genes (84): SHANK2 EGR4 CYP2C9 EXOC3L2 CFH KCNB2 CTIF PTGIR MCFD2 SPRR3 SLC25A47 RARA ACTL6B RXFP3 YPEL1 CEP68 MADCAM1 SLC34A3 ZIC4 INTS6 DRD5 TSPAN15 WNT11 EMX1 LRRC20 PMM2 TEX13A PHLDB2 GGT1 SLC9A2 SLC17A6 FTCD CABP4 TXNDC2 KCTD3 AGPAT2 RRBP1 STK38 FSHB TAS2R4 PGK1 CDC25C HHLA1 ZC3H7B SLC39A1 WIF1 TRIM37 SS18 PLXNB2 MAP4K1 RRP12 SRPK3 PRODH2 IL31RA MYCN CELA3B CHPF2 HECW1 CPT1A RASSF9 H1-7 SPMAP1 NMUR1 ATN1 CRYAB EBF2 USP49 TGM4 FAM135B SNAPC4 IDO1 GCNT3 ADAM19 SPN PTPN1 EPOR PERM1 MBNL2 PAWR NCR2 KLHDC2 FDPS SCN4A GINS3

Column: 41419_2023_5788_MOESM3_ESM.txt--Unnamed_778
Caption: on five independent GBM expression datasets for all the human TFs [33] (Supplementary Table **S2**)  Supplementary Table S2
Genes (84): ZNF444 MTDH ITGA4 DYNLT2 NECAP1 MYBPC3 FBLN2 MCMBP CLEC3A FSHR DNAJA4 CXCR2 TGM6 BTNL3 APOC4 ASB14 E2F4 PPIC NPTXR EFNA3 FAAP24 XCR1 TCF3 DNAH3 NTAN1 SPAG9 OTULIN TAL1 SPATA31H1 WDR17 ACTL7A KCNAB1 OPTC HLA-DQB1 BMP8A SYT12 OPRD1 PGLYRP4 CCDC70 MYEOV AGRP VAX2 GREM2 S1PR2 HSH2D TAAR5 DDC PDIA2 RBM15B PLA2G6 PICK1 A4GNT CFAP74 ATP2C2 ASH1L MANF SCUBE3 ADIPOQ FGF18 DST COL4A6 SLIT3 BRD8 CFTR CPA5 THPO SSTR1 RAB17 KRT33A MROH2B NF1 PEX14 GNA12 IGSF9 SPRR1A TBC1D30 OPRPN GALNT2 AGER TM6SF2 EVC NCR3 PLAAT2 RO60

Column: 41419_2023_5788_MOESM3_ESM.txt--Unnamed_779
Caption: on five independent GBM expression datasets for all the human TFs [33] (Supplementary Table **S2**)  Supplementary Table S2
Genes (85): KCNH4 TSGA10IP CRCP OR2J2 GPR162 ZNF646 NDOR1 RPAP1 SSTR4 ABHD6 TMEM40 ALAS2 HMX1 CD40LG TMEM43 SLC7A10 CD22 GCAT MNMIP1 GDF2 BMP2 CNGB3 ZNF747 CEP295 GSG1 DMP1 GKN2 UGT3A1 CMTM6 GAPVD1 MTSS1 DTNB ALOX12 IGFALS EXTL1 GJD2 NES NRP2 CAVIN2 TGM4 MAPK1IP1L PRPF31 TM4SF4 DRP2 ASPN KLC3 TP53AIP1 TAF4 KLHL14 SPRR2G SLC7A7 SYMPK CDC42EP2 CLDN2 CCKBR POMT2 ATP2C1 TMEM92 RIPK3 SSX3 SLC19A1 APOA4 HTR7 ANKRD2 CASP10 TP53I11 NLRP3 TAAR2 ALDH1A2 SLC45A2 SSX2 PACC1 SLC66A3 ADAM12 TNFRSF9 ROCK2 RDH16 SPTBN1 C1orf50 PRPS1L1 RERE MAP3K9 EDAR CBFA2T3 SRSF12

Column: 41419_2023_5788_MOESM3_ESM.txt--Unnamed_780
Caption: on five independent GBM expression datasets for all the human TFs [33] (Supplementary Table **S2**)  Supplementary Table S2
Genes (83): RGS9BP PHF3 NR4A1 TMPRSS2 SSX1 MARK2 DENND5B PITPNM3 LCE1E MTHFR HOXC4 IRAG2 POLR2A LETM1 CNFN MLLT1 OR2S2 GNG13 SEC24A SPG21 ABCD1 OSBP2 RRP1 GJC2 TMX4 EDA PRRG3 MXD4 TAOK2 RBMXL2 PDE4C PTGER3 HRH4 ELK1 THRSP SS18L1 DGKE ZNF479 FAM217A SCTR GNRHR ERC2 BMP8B TP53AIP1 CYP2F1 SHCBP1L NHERF2 PPP5C INSL6 CAPSL ST8SIA3 HMX1 SCARA3 TCEAL2 GJB3 CEPT1 SYCE1 APOBEC2 MVK C11orf86 AGER REXO1 TBXA2R SH2D3A UBXN2B CDX1 HNF1A NPRL3 SGPL1 EXOG GDF9 SERPINF2 ATN1 SPOCD1 CLDN19 INHBC LYPD5 NEUROD4 SRD5A2 USP33 SYTL2 NENF RUNX1T1

Column: 41419_2023_5788_MOESM3_ESM.txt--Unnamed_781
Caption: on five independent GBM expression datasets for all the human TFs [33] (Supplementary Table **S2**)  Supplementary Table S2
Genes (79): CACNA1D CRABP2 RHOT2 CNPY4 ZNF324B BRDT GART FAM178B CDC42EP2 PROM2 PRX LAMTOR3 MCHR2 RNF24 OAZ3 OR7C2 TINAGL1 C1orf94 WNT5B PLEKHA6 EPHA6 POU2F3 FDX1 AQP6 TBC1D8B DVL2 RRP9 MEIOB SLC22A8 POU5F2 ADAMTS7 SLC22A16 NEU3 VN1R1 SLC6A2 FCRL2 PLA2G2D MTHFR CHRNA9 ST8SIA2 SYNCRIP RS1 ASIC1 DSG3 CAP2 TNP2 H2BC11 ANKRD6 SERPINF2 HBQ1 GNAS NMI FERD3L GRM8 LY6G6D GPR173 CELF3 MAGEC2 NRXN3 CDKN1C TSTD2 LHB KCNJ1 PRRX2 CLDN11 CD300A KLF1 SLC18A3 PAX2 IL11 CD1C IL24 CAPN11 RBP3 MGAT3 VPS33B USP2 MBNL1 KANK1

Column: 41419_2023_5788_MOESM3_ESM.txt--Unnamed_782
Caption: on five independent GBM expression datasets for all the human TFs [33] (Supplementary Table **S2**)  Supplementary Table S2
Genes (79): INSL3 CACNB2 TNR MRPL42 RAB11FIP2 MUCL3 IGL UPK1B MPP1 OR12D3 PZP TREX2 ST8SIA3 AMELY TMPRSS2 AK1 PDLIM1 STK38L TFRC SYDE1 MAP4K1 CLASP2 FGF3 ACTB DECR2 IZUMO4 SEC14L3 PRSS1 GLRA1 NEURL1 RUNX2 SAYSD1 DNAJC9 AGFG2 ZZEF1 DMPK DRC2 GPLD1 RIN1 MYRF PATJ SPMAP2 TRIM29 KCNB2 STK11 CEP350 TAF1 UBOX5 SCARA5 CHST8 DYRK1A APAF1 SLC5A4 SEPTIN4 CBLL2 AMY2B PRM3 RNF207 SULT2B1 QPCTL PLA2G2D SCNN1A PA2G4 EFNA5 RECK RBP1 TCF21 ABCC12 SLAMF7 CHCHD3 OR2H2 TFDP3 NLRP12 MCUB PFKFB2 CTRB2 FGF22 KRTAP4-4 GSTT4

Column: 41419_2023_5788_MOESM3_ESM.txt--Unnamed_783
Caption: on five independent GBM expression datasets for all the human TFs [33] (Supplementary Table **S2**)  Supplementary Table S2
Genes (76): SEMA5A NPR3 COL4A6 TACR1 WDTC1 ABCB11 CD3E NEBL FOXC2 MYD88 ADAMTS2 HLA-DOA LY9 L3MBTL1 PCED1B CYP21A2 KCNK13 AKT3 IL17F TNFSF8 RNASE7 RAC3 LMOD1 WIPI1 SAXO5 SMAD6 ZNF311 PRSS16 STAP2 TMEM63A LDLR OBSCN INSL4 CBX6 GTF3C2 EVPL CACNG8 HRH3 NRG1 ELK3 TTLL10 CYP2D6 PDLIM1 FRS2 SEBOX DCT MYOD1 CD8B GTF3C4 SIM2 CUX2 PPP3CC NEUROD4 FUT9 UCP1 IMPG2 NT5DC3 NCR2 GPX2 GDF2 ACAP1 AGAP2 CPN1 GRM5 ING4 TCEAL9 BPIFA1 AGXT TRHR ADCYAP1 PIKFYVE WEE1 LAMTOR3 DNAJB6 PLD1 TAS2R16

Column: 41419_2023_5788_MOESM3_ESM.txt--Unnamed_784
Caption: on five independent GBM expression datasets for all the human TFs [33] (Supplementary Table **S2**)  Supplementary Table S2
Genes (84): MYO5A COBLL1 TCF21 GRIN1 FZD1 SLFN11 NEUROG1 DGCR8 CD207 KLK3 BAZ1A FOXP3 EVA1B RAX MDGA1 TAF1L F2RL3 WWP1 ATP10B SLC13A3 POU5F1B EGFL7 NRG2 TIAL1 GK MPIG6B ROBO1 CLPS TTC39A KCNK9 ZNF41 AMACR CD3G HNF4A MAP1A FSHB SCLY ZFP36L2 NUTM1 CCL5 GALNT14 ITGAD FITM1 CXCR3 NALF2 RASL10A B4GALT1 ACKR5 CLRN1 FUT6 UGT2B28 MAPK8 SLC38A7 TMPRSS15 CFAP74 CYP2A6 STARD5 TEX15 H1-6 TMEFF2 MT1G KCNC4 SEMA7A CHRM5 S1PR4 PHLDA1 ATP11B CDK20 ZFR2 RHO ZNF460 ZDHHC22 GBX1 GGTLC2 MS4A12 H2BW2 ARL14 MEGF6 WNK1 MAU2 CARD18 TSSK3 NAPSA VPS13B

Column: 41419_2023_5788_MOESM3_ESM.txt--Unnamed_785
Caption: on five independent GBM expression datasets for all the human TFs [33] (Supplementary Table **S2**)  Supplementary Table S2
Genes (75): CEP68 RSAD1 HIVEP3 CIDEC CYP2C9 TMEM92 NPPC AP1M2 KLHL10 TMSB10 ZNF224 GLYATL1 FLRT1 NPBWR2 NFATC4 WASHC3 FUT7 ACAP1 ASNSD1 MAP2K7 EPPIN CCPG1 GARIN6 ANKRD2 KRT10 CCDC172 PSORS1C1 PRPS1L1 ADTRP EPHA7 SPDEF G6PC2 TGFB1 PDGFB CHRNB3 FBP2 RPS6KA3 SPAG11B SIRPG RPS27L CHRNA2 BMP3 TTN PRRG3 VCX2 HMGXB4 MRPL28 SULT1E1 GRM4 CIMAP1A RAI1 SMC2 OPN1SW TNS1 CXCR6 PTGIS DLGAP1 CRISP1 CCDC197 RETNLB DRD2 NUDT7 ALDH4A1 ARHGEF16 C5orf15 KLHL23 GTPBP1 SLC24A2 KCNS2 RGL4 TNNI2 ADCY1 LPAR4 KIR3DL1 CA6

Column: 41419_2023_5788_MOESM3_ESM.txt--Unnamed_786
Caption: on five independent GBM expression datasets for all the human TFs [33] (Supplementary Table **S2**)  Supplementary Table S2
Genes (77): CA6 ABCB9 HTR1B AKR1B10 ACOT11 CALML4 SNTG2 USH1G TUB ADGRF1 ATF6B ASPG OPCML CRHR1 ZNF835 NPEPPS MYBPC3 EPS8L3 GAGE1 JAK3 IGDCC4 SCEL SNTB2 LDLR AZI2 TNP1 ZNF215 ADCY9 PIK3CB GUCA2A ZMYND10 SLC34A1 KLF4 TAAR5 KRT82 ZFP41 MAPK1IP1L OR3A2 OXER1 NUTM1 GSC2 EMX1 IDI1 RS1 CCL21 PSG11 ADPRHL1 FFAR3 JRK CD5L NFKBIL1 NFKB2 SLC28A3 YEATS2 CCDC177 CCDC134 TPSG1 POU5F1B PTGIR NUP85 TESC ICA1 STXBP5L CALHM2 SH2D3A TRIM24 CCER1 ZNF280A ASMT GABRR2 PRDM12 CILP GDNF ADGRG4 PFKL SULT2A1 TAL1

Column: 41419_2023_5788_MOESM3_ESM.txt--Unnamed_787
Caption: on five independent GBM expression datasets for all the human TFs [33] (Supplementary Table **S2**)  Supplementary Table S2
Genes (78): LRBA GSDMB TIFA ATP2C2 CIMAP1A NECTIN1 CABP1 MDFI KCNQ3 TNFRSF25 QPCTL TEDDM1 RHCG ALS2CL ATN1 RBMS2 C20orf96 SLC30A2 CPM IL13 PRDM1 LY6G6D OR2C1 MYL10 EPS8L1 MTG2 CRYBA2 CDC25C DUS2 DHX34 PSIP1 HADHA CDH1 ADARB1 SUPT3H FIZ1 KANK3 KCNC2 C2orf81 EDA WDR41 CIDEA ZNF184 CRB3 PFAS RGS7 FBXL18 SLC1A6 EHD3 WFDC8 SEC14L3 GRID2 SAR1B NDST4 CCR8 PLSCR3 DAOA PYGO1 SLC17A3 RBBP9 RBM15B APC2 GSTA3 DNAH2 AKR1C4 OSBPL9 OVOL2 BCL2 DMRT1 MUC3A CLEC4G NGB EDN3 DDR1 TSPAN32 DDHD2 SYNGAP1 FAM181A

Column: 41419_2023_5788_MOESM3_ESM.txt--Unnamed_788
Caption: on five independent GBM expression datasets for all the human TFs [33] (Supplementary Table **S2**)  Supplementary Table S2
Genes (79): CASKIN2 TRMT1 EDA2R REX1BD MROH2A GREB1 CXCR2 RCVRN HPS1 ASCL1 BTG1 EXOG SFTPB TUT1 WDR41 ADCY1 PIP5K1A RAB17 LRRC56 PCK1 BMP8A RARG CACNA1G ALX4 TOM1L2 PDE1A HADHA PDGFB ZRANB1 SLC13A1 SGCG SLC22A16 POMT2 HNF1B TGM4 PRPH2 KHDRBS2 GPR55 GPR135 PTGER2 TEX38 NKX2-8 C20orf141 EPHA8 ARMC6 CKLF CRH CTDSPL TRIM10 MTMR1 PSD4 ATF5 FSTL4 AAK1 BDKRB1 PDE6G CACNG1 ALMS1 GUCA2B OR1D2 SHKBP1 CAMSAP1 HMGCL BOK TNNC2 NPTXR ARHGEF28 KCNJ15 TINCR ANKRD60 SURF2 FANCA NPAS1 CKM COL4A3 FTSJ3 MSLN KIF2A WLS

Column: 41419_2023_5788_MOESM3_ESM.txt--Unnamed_789
Caption: on five independent GBM expression datasets for all the human TFs [33] (Supplementary Table **S2**)  Supplementary Table S2
Genes (79): REG1A HTRA3 MYLK3 BPIFA3 LDB1 GAST RARG CHMP5 ADCY9 PTPN12 SBK1 TRPM8 GABRA5 ZGPAT CAV3 N4BP2L1 NUMA1 PDE1B TUT1 LKAAEAR1 STAT2 CHRNA6 FRMD4A DIPK2B TP63 SOCS1 INS DNA2 B9D1 LAMA3 CDX4 IRF2BP1 TAP2 TRIM3 MTHFR RAB18 NOS1 LMAN1L SPN DLG3 ANK1 RASGRP4 GUCY2F LTK ULK4 S1PR5 NEDD4 EDN3 BBS4 SLC26A3 CXCR5 CYP3A7 C11orf86 TBC1D2B NKX3-1 PDE6H PRB1 TMBIM4 WNT3 CYP2C19 OR6A2 SMCR8 COPE KLF12 SUV39H1 CYBC1 DKK3 GHRHR MBD4 SLC22A12 CLDN11 DIO2 CDKN2B HCN2 KLK5 NOX1 CD14 ALDH1A2 NADK

Column: 41419_2023_5788_MOESM3_ESM.txt--Unnamed_790
Caption: on five independent GBM expression datasets for all the human TFs [33] (Supplementary Table **S2**)  Supplementary Table S2
Genes (78): EPS8 RSPH6A KLRD1 CSMD1 AGPAT5 RBMX TINAG PAX8 HYAL1 C11orf87 LCN1 ATP6V1G2 SERPINB11 TBKBP1 GAL3ST1 RARS1 TMEM59L MVK CYP4A11 ISG20L2 SYN3 ARHGEF5 TNFSF11 SNTG2 GJA8 MAGEA1 GLT8D1 ALPG TREX2 TBXA2R NLRP1 PRKCA TCTN3 ZCCHC13 ADARB2 DTNB UGT3A1 PADI1 REG1B RAX PADI3 IBA57 SERPINA1 HSPB9 DUSP21 HRK CACNG3 MC4R MTFP1 RBBP9 UBE2N MAS1L LTK TPSG1 DYRK1B C8B DRC4 TTLL3 ESR1 OXCT2 C14orf93 CNTROB WDTC1 COL11A2 PTK6 TSC22D2 TRIM31 CA13 GPR135 NUP214 FCN2 CELA1 GHSR LDHB SOX14 AKAP4 NEU3 HOXD3

Column: 41419_2023_5788_MOESM3_ESM.txt--Unnamed_791
Caption: on five independent GBM expression datasets for all the human TFs [33] (Supplementary Table **S2**)  Supplementary Table S2
Genes (79): PGK2 GIP ZNF335 KCNMB1 PPP1R3A DNAAF1 TRIP12 USP49 GNA11 RBPJL CALML3 PLLP PYY PPY PTPRN2 SYNGR4 RIN2 VDR CACNA1G NOD1 DPY19L1 AQP7 ERAP1 DLX2 MC3R OSBPL7 CLDN17 LCAT UBE2O CEMP1 C5orf46 EXOSC8 CLCA2 TPSG1 KCNK17 UPK2 PHLDB1 MAP2 SLC28A1 GGN PIERCE2 ZNF706 PAX3 BLTP1 MSX2 KNG1 MAST2 MMP11 HBQ1 APOBEC3G UBAP1 GLP1R SLC5A2 GJC2 ACVRL1 FABP3 PSMB1 SV2C BANF2 BET1 GRM2 CSF3 OTOF TRIM37 IL25 BRF1 GTPBP10 ABCB11 PKP3 GHRL SPRR2B WNT3 DERA TSSK2 SLC16A3 ART5 NUP54 PRTN3 CATSPERZ

Column: 41419_2023_5788_MOESM3_ESM.txt--Unnamed_792
Caption: on five independent GBM expression datasets for all the human TFs [33] (Supplementary Table **S2**)  Supplementary Table S2
Genes (81): TRIM15 SPTA1 RDH16 RNF151 GGA3 ARID1A SP140L COL7A1 NAP1L1 BABAM2 MEF2D FAM162A RNF121 WNT1 PCDH20 ASCL1 YKT6 KLK4 ARK2C IVD MEF2B BRF1 LEF1 SERPINA6 TNXB MRGPRX4 GBX1 NOS1 TCAP KLHL1 SOHLH1 PLCB1 AURKC ASCC3 MAGEF1 KCTD17 TBXA2R REN NDOR1 CDS1 KLF12 MUC4 MYL4 TAAR5 CLDN3 EPM2A TCF4 NIBAN3 AMHR2 SLC34A3 ABRAXAS2 S100A10 SOAT2 CHRNA2 TMEM51 CD244 KCNA2 SIX5 GPR63 MRPS10 MPHOSPH9 ARHGAP28 PRKCA SPEF1 SLC1A7 RGR OR7E24 KRT4 NAXD XCR1 BICDL1 CLCNKB PDZD7 KCNC1 IL27RA SERPINB8 GAD2 HOXC12 DERL2 RTBDN CAV3

Column: 41419_2023_5788_MOESM3_ESM.txt--Unnamed_793
Caption: on five independent GBM expression datasets for all the human TFs [33] (Supplementary Table **S2**)  Supplementary Table S2
Genes (74): CCN4 CACNB1 KRT23 SLIT1 SOS2 RHD PRPF18 MET ARR3 KRT6B SLC22A1 TCF21 HDGFL3 HSD17B2 ST3GAL4 SBF1 CDKL2 SERPINB7 MAPKAPK5 CCDC38 HOXB5 CORO7 WNT8B RBP4 NFYB CORT AKR1E2 TNNI1 TACR3 ITGBL1 SNX20 TRPC3 GJA8 SLC30A2 GNG13 PUS7L CCL5 RBM8A KLK13 TMPRSS15 SFTPB PTMS ARVCF ECEL1 POU2F3 NCKIPSD OSBPL7 CHIA INO80B RHPN1 ASB15 NTN3 TOR1B CIMAP1D PFN2 TMEM176A STMN1 OR1C1 RDH8 NOX1 NRXN3 TP53AIP1 PRLH DNAH2 PI4K2A GABRR2 CAMKK2 PPM1F NLRP1 TSLP TM2D1 UPB1 PHAF1 MRM2

Column: 41419_2023_5788_MOESM3_ESM.txt--Unnamed_794
Caption: on five independent GBM expression datasets for all the human TFs [33] (Supplementary Table **S2**)  Supplementary Table S2
Genes (82): FAM76A AFF1 TSPEAR TTN RBMXL2 TNFRSF18 KRT12 PTPN21 DMP1 ST14 LMF1 ASIC5 ZNF142 B3GALT2 KCNA6 PRICKLE3 RPRM KIDINS220 ARHGAP18 SCTR MED20 MGAT3 GUCA1B WDR7 TEX28 UBASH3A PTGER3 EXOSC2 PSG1 EDA2R ACSL6 NOX1 CD79A PNO1 ALDH1A2 KLF17 PDCD1 SPATA46 TPM3 PRKAG2 PLA2G2D TNFRSF12A ASB14 NTRK2 BCL2L1 INO80B HTR3A NAGK UBXN1 ALDH3B2 CREB3L1 EDAR H2AC18 REG1A LRIT1 CARD8 CXCR3 SDCBP LSM5 PTMS RBM48 C16orf46 GTPBP1 SGCD DUSP21 TSSK2 ODF4 CLNK FLNC CHKA KRTAP4-12 NOX3 RALGAPA1 ZCCHC13 SLC6A2 FTCD SPX AP5M1 TAF7L CARD14 PPIL2 DNAJC16

Column: 41419_2023_5788_MOESM3_ESM.txt--Unnamed_795
Caption: on five independent GBM expression datasets for all the human TFs [33] (Supplementary Table **S2**)  Supplementary Table S2
Genes (77): PEAK1 HIC2 RREB1 SLC5A9 HACL2 VIT SERPINB13 TAS2R1 CD79B SLC13A2 AGPAT4 SLC5A7 AK2 REG1B ARL5A APOA1 CTNNA1 TUBB1 PLCH2 AGAP2 GJA8 THOC5 KIR2DL1 FAM234B PCDHA5 CNGA1 SLC25A47 CD80 ADAP1 GCH1 SLC39A8 TM9SF3 U2AF2 RAB27B VPS39 CALCA PTCD3 DAB1 FBP2 FRMD4B NUDT9 IL22RA1 HTR3B GYPB MIER2 CEACAM5 F10 ATP2B1 ATL1 FLYWCH1 ACOT7 OPTC NCKIPSD KLK14 EPO RNPEPL1 CYP2E1 TULP1 LIPG CST8 SPMIP5 PCYT1B ELK1 CADM3 TMEM94 CTIF NRP2 LRTM1 SPATA25 IL1RAPL2 MAS1L TTI1 TMF1 NPAS1 ALKBH4 ARSD BRS3

Column: 41419_2023_5788_MOESM3_ESM.txt--Unnamed_796
Caption: on five independent GBM expression datasets for all the human TFs [33] (Supplementary Table **S2**)  Supplementary Table S2
Genes (78): SPMIP3 NPPA MTHFR NFKBIZ SLC38A7 CCDC70 DBP ALX4 POLR2A CLPS ENOPH1 GBX2 MEF2B KIR2DL2 SVEP1 CROCC SERPINA4 LPXN RHAG CDH20 HAGHL OR11A1 VPS54 ZIC3 TRPC5 GRPR LPAR5 MAP3K4 LYPD3 MAPK8IP2 PTPRO RGR CYP2C9 MUC13 NIN CHRND TRPV5 CRNN TAS2R3 CD300C C19orf47 HTR4 PSMD4 PPP1R2C KRTAP10-11 TSPAN32 VPS26C INSM2 EIF3L DTX3 IL18RAP SLC52A1 GNPTAB HNRNPUL2 ABHD10 FXYD2 PDLIM4 NF2 SAMD11 KLK5 CLSTN3 ADM2 SMC5 TRPM4 RSF1 SYNJ2 KLK12 RAB29 CSF1 IRF4 SYT7 PCDHGB5 VGLL1 SMPDL3B EXOSC1 IL13 CST8 CST9

Column: 41419_2023_5788_MOESM3_ESM.txt--Unnamed_797
Caption: on five independent GBM expression datasets for all the human TFs [33] (Supplementary Table **S2**)  Supplementary Table S2
Genes (81): FDPS RPIA TNS4 SH2D4B KAZALD1 PCDHGA1 ZNF384 EML2 PRKCG NPHP4 GDPD5 PRDM11 CCN6 ESRP2 TRMT1 BCL11B ZNF80 COL11A2 SLC22A14 GID8 MFSD1 RNF43 LRRC8B SELENBP1 AGPAT5 HGFAC FHIP1A RECQL5 ANKRD53 POLR2B ARHGAP29 IQSEC3 CCL26 MYOM3 CXCL6 SOAT2 ONECUT3 FAM193A SBNO1 SNTB2 CLDN6 CYB5R5 MEI1 LRTM1 NLN SLC1A7 TAT KRT3 ZDHHC19 MESP2 RIPK3 NCR1 FCRL2 PCNX2 CYP2E1 RRP12 RNF141 UTS2R NPPB F2RL1 TRIM10 P2RX6 ISOC1 GHRHR RAX NR6A1 CETN1 RHAG KRTAP7-1 MEF2C GJB3 OR2H2 ACOD1 SLFNL1 CNTNAP2 STAB2 BBIP1 TCF7 OR11A1 KRT74 MED9

Column: 41419_2023_5788_MOESM3_ESM.txt--Unnamed_798
Caption: on five independent GBM expression datasets for all the human TFs [33] (Supplementary Table **S2**)  Supplementary Table S2
Genes (80): MYH8 COL19A1 LAMA3 GBX1 TRPM4 TTC39A GRIN2D PRDM14 GART HILPDA NKAIN1 CORT FDPS SYTL3 ACKR3 KRTAP11-1 LYPD3 MT4 DNAAF1 TGM2 TAF8 CISH ZAN PAPPA2 PSCA RHBG VPS53 NAV1 TBX10 PIP ALDH1A2 IL6R LECT2 MAGEF1 KRTAP19-3 VCX2 PDPK1 ANKMY1 ZNF598 NPR1 KCNC2 ADAMTSL4 MRPL17 LRRC3 NAGLU CRHR1 TBL1Y NT5C1A CATSPERG ANKEF1 MSX2 PTAFR TENT5B CCL7 TNS1 TCAF1 GOLM1 LIMD2 LYRM1 GABRA3 CFAP74 TERF2IP FBXL18 CSH1 FAM89A AHSG SNED1 GHITM CYP1A2 RAP2B KIR2DL5A HSPA12A CACNG5 GDF9 VPS4B GLYCTK FAM171A2 SOAT1 TRPM2 DNHD1

Column: 41419_2023_5788_MOESM3_ESM.txt--Unnamed_799
Caption: on five independent GBM expression datasets for all the human TFs [33] (Supplementary Table **S2**)  Supplementary Table S2
Genes (75): HOXB5 ELAVL3 NR1I2 GBF1 TNFRSF13C PRKCA UBE2J1 TRIM10 ABHD8 VCF2 RHBDD3 POMC THBS3 SLC38A6 NOS1 EPSTI1 MYO7B SLC6A11 ING2 CACNG5 VWA3A BDKRB1 ATF2 IL15 TTBK1 CHRNA6 PITX3 LYPD6B CFAP74 VWA7 RGL4 RHD RAD52 GSG1 KRTAP19-3 FGF6 ESRP2 NEURL1 RMND5B GRK1 SHLD2 VWA3B MEX3C PDE6C PQBP1 TRAPPC11 LDLR C10orf95 AMPD1 OSGIN2 BICC1 PRSS2 RIOK2 TRIM50 PSG1 CRYGN SYT13 H2BC15 S100A14 MMP19 GPLD1 CPLANE2 EDDM3B RPL5 OPRPN BEND5 PSD4 CYP2D6 RNASE1 GRM2 PLPP2 SEC14L4 TBX21 CTSK PRICKLE3
